Paper: PMC3338922
Source: Rummagene, which extracts columns of genes from supplementary tables. Genes are given as human symbols even where the study used another organism, and not in the table's order.

Column: supp_aws019_Supplementary_Table_1S.docx-0-Gene
Caption: Supplementary Data
Genes (16): PCNT, CDC6, CDT1, WDR62, ATR, CPAP, CDK5RAP2, MCPH1, PNKP, STIL, ORC1, ORC4, NDE1, ORC6, CEP152, ASPM
